Paper: PMC10983955
Source: Rummagene, which extracts columns of genes from supplementary tables. Genes are given as human symbols even where the study used another organism, and not in the table's order.

Column: nihpp-2024.03.19.585836v1.nxml-Table_1-Gene
Genes (15): ARHGAP11A, USP3, PPP1R17, EPB41, COCH, TDRD1, ZNF521, MDGA1, IL16, COL13A1, GRM4, PKIB, TRIM67, GABRA6, ZIC4
